Paper: PMC11615217
Source: Rummagene, which extracts columns of genes from supplementary tables. Genes are given as human symbols even where the study used another organism, and not in the table's order.

Column: 41422_2024_1034_MOESM7_ESM.pdf-0-Unnamed_0; 41422_2024_1034_MOESM7_ESM.pdf-0-Unnamed_2; 41422_2024_1034_MOESM7_ESM.pdf-0-Unnamed_4
Genes (42): ATP8B3 TRIM68 PIEZO1 GSTA4 CSF1R CTSS PSAP RABGAP1L RNASET2 GAB1 SIGLEC10 CXCL16 FKBP15 LYN SH3BGRL GAA PLAUR SAT1 GRAMD1A SMAP1 TTYH3 ATP13A1 ZNF622 NFKBIB APOBEC3A LST1 AIF1 PHKB MS4A7 COMMD9 DENND3 STXBP2 LILRB2 LRRC25 HRH2 NT5DC2 TKT SETD5 ASAH1 ITGA1 PPCDC ETS2

Column: 41422_2024_1034_MOESM7_ESM.pdf-0-ITGA1
Genes (41): ZNF714 ATP13A1 NT5DC2 CXCL16 ZNF622 TTYH3 CSF1R MS4A7 LILRB2 FKBP15 ATP8B3 RNASET2 HMOX1 SIGLEC10 HRH2 PLAUR ISG15 GRAMD1A CTSS RABGAP1L APOBEC3A ASAH1 AIF1 GAA TKT COMMD9 PSAP DENND3 SMAP1 ARHGEF40 PHKB ETS2 GSTA4 LST1 GAB1 LYN TRIM68 SAT1 NFKBIB STXBP2 LRRC25

Column: 41422_2024_1034_MOESM7_ESM.pdf-2-TTYH3PLAUR
Genes (21): LST1 ISG15 SH3BGRL PRR5L RNASET2 CSF1R ZNF714 LRRC25 PPCDC NFKBIB PHKB KCNE3 COTL1 SIGLEC10 DENND3 TRIM68 CD68 MS4A7 ARHGEF40 AIF1 COMMD9

Column: 41422_2024_1034_MOESM7_ESM.pdf-3-ZNF714
Genes (11): PIEZO1 FKBP15 PSAP SETD5 TKT ASAH1 CTSS GAA LILRB2 ATP13A1 SMAP1

Column: 41422_2024_1034_MOESM15_ESM.pdf-0-TF
Genes (22): SMAD2 NANOG MLLT3 CTNNB1 GATA4 TEAD4 PRDM1 ZFP42 TFAP2A HAND2 HAND1 JUND GATA3 UBTF EGR1 EOMES SOX2 OTX2 LEF1 MXI1 TET2 FOXP1

Column: 41422_2024_1034_MOESM15_ESM.pdf-0-TF_1
Genes (15): ZNF207 BCL11A EZH2 AR STAT3 SNAI2 GATA2 TCF4 TP53 SOX17 FOXH1 GATA6 KLF5 TRIM28 POU5F1
